Paper: PMC4063195
Source: Rummagene, which extracts columns of genes from supplementary tables. Genes are given as human symbols even where the study used another organism, and not in the table's order.

Column: v1.xml-TABLE_2-Receptor
Genes (6): CCR2 CD44 CX3CR1 CXCR4 HGF SELP
